Paper: PMC6879305
Source: Rummagene, which extracts columns of genes from supplementary tables. Genes are given as human symbols even where the study used another organism, and not in the table's order.

Column: elife-49020-fig5-data1.xlsx-Figure_5_source_data_1-Unnamed_3
Caption: list of genes used to calculate IFNG, ISG.RS, IFNG.GS and CD8 signatures are available **in Figure 5—source data 1**  List of genes in the lists used for CD8, IFNG, ISG.RS and IFNG.GS signature calculation
Genes (6): HLA-DRA, CXCL9, CXCL10, STAT1, IFNG, IDO1

Column: elife-49020-fig5-data1.xlsx-Figure_5_source_data_1-Unnamed_4
Genes (176): CD74, NLRC5, CSF2RB, PSME1, WARS1, LATS2, CCL2, TXNIP, RIPK1, IRF1, CDKN1A, LCP2, IFNAR2, HELZ2, CXCL9, NOD1, IFI30, CASP8, CMKLR1, BPGM, CFH, TNFSF10, IRF9, ITGB7, CASP3, OGFR, NAMPT, IL2RB, RTP4, TAP1, PFKP, TMT1B, IL6, RNF213, NFKB1, PSMA2, PDE4B, IRF4, IRF5, DHX58, SP110, IL15, TRIM26, VCAM1, GPR18, HLA-A, FAS, ARID5B, B2M, CCL7, C1R, SOCS1, TNFAIP2, PIM1, PLA2G4A, IL4R, ISOC1, VAMP8, ST3GAL5, GZMA, HIF1A, TAPBP, SLC25A28, PSMB10, IFIH1, CASP4, SELP, STAT2, NCOA3, BATF2, IFITM3, PSMB9, NFKBIA, IL15RA, NMI, SECTM1, PSME2, TNFAIP6, FCGR1A, PSMA3, EIF4E3, MTHFD2, RIGI, RAPGEF6, STAT3, IFIT2, TDRD7, PTPN6, ARL4A, IDO1, BTG1, PNPT1, PML, P2RY14, SPPL2A, CFB, FGL2, HLA-DQA1, PTPN2, PSMB8, BANK1, SOCS3, CMPK2, CD38, IRF2, TRIM21, ZBP1, CCL5, MVP, TRIM25, APOL6, RIPK2, MT2A, TNFAIP3, LAP3, PNP, PTGS2, PARP14, GBP4, C1S, FPR1, CASP1, PARP12, HLA-DMA, IL18BP, CXCL11, GBP6, IL10RA, LYSMD2, ST8SIA4, PSMB2, IRF8, TOR1B, SLAMF7, SSPN, KLRK1, EIF2AK2, CASP7, IFITM2, ZNFX1, SAMHD1, SRI, SOD2, CMTR1, PTPN1, GCH1, XAF1, SAMD9L, STAT4, XCL1, CD274, CD86, ISG20, EPSTI1, MYD88, CD40, VAMP5, RBCK1, PELI1, AUTS2, NUP93, MARCHF1, CIITA, OAS2, IL7, UBE2L6, TRAFD1, ADAR, HLA-DRB1, RSAD2, ICAM1, JAK2, RNF31, UPP1, CD69, SERPING1

Column: elife-49020-fig5-data1.xlsx-Figure_5_source_data_1-Unnamed_5
Genes (38): TRIM14, HLA-B, IFIT1, CA2, IFI44, BST2, IFI27, THBS1, CXCL1, STAT1, CCNA1, DDX60, IFI35, MX2, MX1, IFI44L, LAMP3, CXCL10, IFITM1, USP18, OAS1, SLC6A15, TIMP3, LGALS3BP, HSD17B1, OASL, PLSCR1, MCL1, IFIT3, IRF7, ISG15, LY6E, HERC6, GALC, HLA-G, ROBO1, IFI6, OAS3

Column: elife-49020-fig2-data1.xlsx-Figure_2_source_data_1-Unnamed_1
Caption: cell types and has been validated by the CIBERSORT method (Şenbabaoğlu et al., 2016) (**Figure 2—source data 1**)  Immune cell types and corresponding signature gene lists for GSVA
Genes (451): GNLY, SLC30A5, GPC4, G0S2, SKAP1, F13A1, CHIT1, PCOLCE2, SIAH1, SIGIRR, RRAD, HDC, POMT1, CXCL13, CXCR6, CDC7, CLEC5A, KLRK1, SH3TC1, CD19, DTNB, PNOC, PDXK, LRBA, MMP12, PHEX, REPS1, TNFRSF10C, COLEC12, FCRL2, FAM111A, LMAN2L, APBA2, DYSF, AKT3, KLRD1, TCTN2, SLC7A6, CYBB, SMAD2, TBCD, OSBPL10, IL5RA, LPCAT4, PHF10, CTSG, HES1, DPP4, CREBZF, PPP4R3A, NUDT9, SNRPN, CD93, ALPL, ABCG2, SLC18A2, BST1, APOE, ZNF764, H1-2, ZNF528, GDPD5, SYT17, HPGDS, POLR2J2, RPA1, THBS4, S100A12, SLC39A14, IFT38, IL12RB2, SLC7A10, CEP68, ABHD2, STX16, ALDH1B1, CHGB, PASK, PTGS1, GIMAP5, COL8A2, YME1L1, CDC25C, ZNF22, TBCC, KLRF1, ADGRE1, GGT1, KLRB1, BST2, SH2D1A, SLC7A8, CCL7, CAMLG, RORC, LDB3, CCL13, SGMS1, EMP1, GATA2, CLC, SLC24A3, NFATC4, MADD, SEC24C, SLC26A6, PMCH, H4C12, GLDC, ADCY1, LTK, EWSR1, RBM3, TXK, ABCC4, CD2, NCALD, CAT, PCNX1, FUT5, ADCYAP1, PPARG, RORA, CD1E, CYP4F3, TARP, IL17RA, SLC22A4, XCL1, HSD11B1, PREP, ATG7, HPGD, HBEGF, CDC14A, LEPROTL1, LAIR2, ACACB, HLA-DQA1, GALC, LTA, CPA3, BLVRB, CD6, CCL4, SULT1C2, SIGLEC5, APOL3, PRG2, DGKI, BCL11B, MAP3K1, SLC16A7, CCR2, ABCB4, CCR9, DDX50, LILRB2, CRISPLD2, CENPF, ZEB1, CD70, CTNS, MLPH, TCL1A, FCGR3B, CCR3, EPN2, ZBTB16, ANOS1, ZNF205, MICAL3, LCK, CTSW, LRP8, MSR1, SCG5, PRF1, DHFR, HELLS, IL3RA, CHI3L1, VAMP2, FOXJ1, KCNH2, PPP2R5C, CD8B, PVALB, EBI3, KLF12, TINAGL1, BTG3, GAGE2A, NEIL3, ABT1, MEF2C, SCG2, CASP8, TRMO, SMPD3, QRSL1, MAOB, CMA1, CALB2, DUSP2, AQP3, ATF7IP, LDLRAD4, CD8A, EGFL6, SGCB, HRH4, FZD2, FDX1, SYNGR3, CSF1R, HLA-DOB, CEACAM8, FRYL, FEZ1, PDCD1, KMT2A, ZNF91, TRPV6, TSHR, GZMA, CYSLTR2, LRRN3, GATA3, KIR3DL3, ZNF747, THADA, ICA1, STK39, KIT, MCM3AP, CD84, FZR1, MS4A4A, PPM1H, CCL1, ATP9A, SCARB2, SF1, BCAT1, MYO6, TIMM8A, TPSB2, TPSAB1, FGF18, USP9Y, KANK2, WDHD1, ST3GAL1, DOK5, FLT3LG, IGFBP5, TKTL1, KCNK5, CARD9, CDC5L, CD1B, CD209, ANP32B, RPP38, VASH1, THBS1, TOX, ELAPOR1, ADARB1, GOLGA8A, NCR1, CCL22, FN1, RAP1GAP, CREB5, FOXP1, LIME1, KIR3DL2, PPFIBP2, OAS3, IFNG, FPR1, SNRPD1, HS3ST2, IL21R, CD3D, FLI1, COCH, CD38, HEY1, TMEM259, INPP4B, IL22, AHI1, ZBTB32, ANK1, PTGIS, BCL11A, MAF, KAT6A, TBC1D5, FYB1, TACSTD2, NPR1, PLA2G6, PSPC1, MS4A2, KLF9, RCOR3, SPON2, CTSK, IL17A, MME, KBTBD11, GZMB, B3GAT1, PRX, ME1, SCN3A, KIR2DL3, TBXA2R, KIR3DL1, ASF1A, CCL17, BORA, APOD, CD1C, PDE4B, ATM, GZMM, APBB2, GM2A, TIPARP, NFATC3, XCL2, ST8SIA1, DCSTAMP, PSMD4, PPP1R2, MS4A6A, SIGLEC6, PTGDS, MICAL2, FABP4, SPN, BLK, IL26, CDKN2AIP, TLE5, PDLIM4, MAPRE3, KCNJ15, MPO, GNG7, CR2, BIRC5, MGAM, TMC6, MEFV, LIMA1, TRAF3IP3, CDK5R1, GZMH, SPIB, GTF3C1, CSF3R, CEACAM3, NEFL, DNASE2B, CD28, PTPN13, RRP12, CD1A, SYNJ1, CHI3L2, ATL2, ZNF609, MRTFB, NR0B1, TNFRSF17, MB, CD3G, SIRPG, SRSF7, SLC15A2, NUP107, GSTT1, TAL1, MYO7A, PRR5, MYO15B, DUSP4, VWA5A, MS4A1, GADD45A, CH25H, UBE2L3, CLEC10A, MPPED1, DDX17, ARHGAP8, CD72, SLC25A12, FCAR, CYLD, PF4, ICOS, NAP1L4, RAI14, GUCA1A, CD160, ZFP36L2, ITM2A, PCM1, GSTA4, MAGEH1, RUNX3, CD163, CD3E, LAMP3, TECPR2, PHC3, CTLA4, TSC22D3, FOXP3, CXCL5, DNAJB1, PTGDR2, ATF2, BLNK, CSF2, EVI5, RNASE2, PRKCQ, MARCO, SLC25A37, CD68, SMAD1, HPSE, TRAT1, CD96, DUSP5, MRC2, BACH2, TGIF1, DOCK9, THUMPD1, BCL2, BATF, NKG7

Column: elife-49020-fig1-data1.xlsx-Figure_1_source_data_1-Figure_1_source_data_1_APM_gene_list_for_GSVA
Caption: PSMB10, TAP1, TAP2, ERAP1, ERAP2, CANX, CALR, PDIA3, TAPBP, B2M, HLA-A, HLA-B and HLA-C (**Figure 1—source data 1**)  APM gene list for GSVA
Genes (10): CALR, B2M, TAP2, ERAP2, ERAP1, TAP1, PSMB9, PSMB8, PSMB10, PDIA3

Column: elife-49020-fig1-data1.xlsx-Figure_1_source_data_1-Unnamed_1
Caption: PSMB10, TAP1, TAP2, ERAP1, ERAP2, CANX, CALR, PDIA3, TAPBP, B2M, HLA-A, HLA-B and HLA-C (**Figure 1—source data 1**)  APM gene list for GSVA
Genes (18): TAP1, ERAP1, HLA-C, ERAP2, TAP2, PSMB10, CALR, HLA-A, TAPBP, PSMB9, HLA-B, PDIA3, PSMB6, PSMB5, CANX, PSMB7, B2M, PSMB8
